Paper: PMC7303381
Source: Rummagene, which extracts columns of genes from supplementary tables. Genes are given as human symbols even where the study used another organism, and not in the table's order.

Column: BRB3-10-e01612.nxml--Histology
Caption: We recruited 26 BTRE patients with structural epilepsy with focal seizures (**1**)  Patients' clinical and vital dataGBMAOALGAAALGOMENMET
Genes (5): APTX ELL GLS2 MET TEAD1
